Paper: PMC8237756
Gene lists read by software from the paper's tables and supplementary files (Rummagene). Names were converted to human gene symbols, whatever the organism studied; row order is not kept.

Column: fonc-11-657466.nxml--Regulators
Caption: NSUN4, NSUN5, NSUN6, NSUN7, ALYREF, DNMT1, DNMT2, DNMT3A, DNMT3B, TET2, TRDMT1, and YBX1 ( **Table 2**)  The list of the RNA modifying proteins involve in m1A, m5Cm1ATRMT6TRMT61ARRP8ALKBH1ALKBH3YTHDF1YTHDF2YTHDF3YTHDC1m5CTRDMT1NSUN1NSUN2NSUN3NSUN4NSUN5NSUN6NSUN7DNMT1DNMT2DNMT3ADNMT3BALYREFYBX1TET2
Genes (23): ALKBH1 ALKBH3 ALYREF DNMT1 DNMT3A DNMT3B NOP2 NSUN2 NSUN3 NSUN4 NSUN5 NSUN6 NSUN7 RRP8 TET2 TRDMT1 TRMT6 TRMT61A YBX1 YTHDC1 YTHDF1 YTHDF2 YTHDF3

Column: DataSheet_1.docx-0-m5C_regulators
Caption: the levels of TET2 and NSUN4 were not significantly different ( Figure 1C and **Supplementary Table 1**)  Click here for additional data file
Genes (22): ALKBH1 ALKBH3 ALYREF DNMT1 DNMT3A DNMT3B NSUN2 NSUN3 NSUN4 NSUN5 NSUN6 NSUN7 RRP8 TET2 TRDMT1 TRMT6 TRMT61A YBX1 YTHDC1 YTHDF1 YTHDF2 YTHDF3

Column: DataSheet_1.docx-1-m5C_regulators
Caption: the levels of TET2 and NSUN4 were not significantly different ( Figure 1C and **Supplementary Table 1**)  Click here for additional data file
Genes (12): DNMT1 DNMT3A DNMT3B NSUN2 NSUN3 NSUN4 NSUN5 NSUN6 NSUN7 TET2 TRDMT1 YBX1
